Paper: PMC11959797
Source: Rummagene, which extracts columns of genes from supplementary tables. Genes are given as human symbols even where the study used another organism, and not in the table's order.

Column: 42494_2025_Article_201.nxml-Table_1-Pathogenic_gene
Genes (9): ADARB1 ADSL AMPD2 ATIC DPYD DPYS HPRT1 ITPA UPB1
